Paper: PMC8287847
Gene lists read by software from the paper's tables and supplementary files (Rummagene). Names were converted to human gene symbols, whatever the organism studied; row order is not kept.

Column: 41155_2021_Article_186.nxml--Items
Caption: were assessed via the IRT’s Graduated Response Model. The results are shown in Table **4**  Results of the estimation of item parameters in the K10 based on the IRTK3K6K10K9K4K7K8K1K5K2MSD
Genes (7): KRT7, KRT9, KRT3, KRT5, KRT1, KRT4, KRT10
